Paper: PMC8137578
Gene lists read by software from the paper's tables and supplementary files (Rummagene). Names were converted to human gene symbols, whatever the organism studied; row order is not kept.

Column: v1.xml-Table_1-Gene_1; v1.xml-Table_1-Gene_1_EnsemblID
Genes (10): ATP5MJ, ATP8A2, IRF9, NSRP1, PEMT, SCLT1, SMURF1, TEX2, TRAPPC9, VKORC1L1

Column: v1.xml-Table_1-Gene_2; v1.xml-Table_1-Gene_2_EnsemblID
Genes (7): ANKRD6, FLT1, NIPBL, PECAM1, STEAP1B, THTPA, TMEM139

Column: v1.xml-Table_2-Gene_1
Genes (15): ABLIM1, ANKH, AP4E1, COPS5, GABRA3, LAMB1, MRPS35, MSN, MYO16, PIK3AP1, PREX2, PTPRB, RANBP3L, SNX5, XPNPEP1

Column: v1.xml-Table_2-Gene_2
Genes (11): ARL15, ATG16L1, BAIAP2, CACNA1C, CBLB, FLT1, LPCAT1, LUC7L2, NCOA2, PTK2, REV3L
